Gene lists read by software from the paper's tables and supplementary files (Rummagene). Names were converted to human gene symbols, whatever the organism studied; row order is not kept.

Genes (10): KLRC1, KLRC2, CD14, CD19, B3GAT1, NCR3, PTPRC, CD69, NCAM1, TIGIT
Column: CTM2-15-e70351-s001.docx-1-Monoclonal_antibody

Genes (56): ATG4B, PRSS2, PTMS, ABCD1, NMT2, PMF1, ANO10, GPC4, CD6, ATRIP, FNIP2, UNG, C19orf38, BMX, OFD1, CPNE2, EGF, IL2RG, PIGR, FOS, WDFY4, OR1M1, RAB38, FCGR1A, SUMF1, RAB35, CLCC1, CEBPB, SERPINE1, STAB1, WDR45, TFPT, ING3, SYTL4, TUBGCP4, KRT86, NID2, LRRC2, VAMP3, MAFG, APOL1, DOT1L, ACACA, LAMA1, BMP2, PLOD1, EMC8, SMC2, PLD4, DEGS1, NLRC4, CD109, CPT2, STK3, WBP1L, CD101
Column: CTM2-15-e70351-s002.docx-3-Protein_name

Paper: PMC12148951
